Paper: PMC7448974
Source: Rummagene, which extracts columns of genes from supplementary tables. Genes are given as human symbols even where the study used another organism, and not in the table's order.

Column: 13039_2020_Article_502.nxml--Candidate_Gene
Caption: In the 14 cases with CMA results indicating chromosomal aneuploidies, 6 fetuses had trisomy 1**3**  CFMs fetuses with microdeletion/microduplication syndromes and other pCNVsTBX1MAKP1_PCYT1A, DLG1LHX1ZIC2SHHFOXC1SNRPB, CSNK2A1HPGD (AR)CREBBPSF3B4
Genes (8): CREBBP, FOXC1, HPGD, LHX1, SF3B4, SHH, TBX1, ZIC2
